Paper: PMC10153264
Source: Rummagene, which extracts columns of genes from supplementary tables. Genes are given as human symbols even where the study used another organism, and not in the table's order.

Column: media-2.pdf-0-ABHD4
Genes (13): OSGIN1 NQO1 EPHX1 ME1 GCLC GSR GCLM FTH1 SLC7A11 SRXN1 PIR FTL AKR1C3

Column: media-2.pdf-1-Unnamed_0
Genes (13): FTH1 ABHD4 ME1 NQO1 AKR1C3 SLC7A11 EPHX1 GSR GCLM OSGIN1 PIR SRXN1 FTL

Column: media-3.xlsx-S1_Core_Nrf2-GENE_ID
Genes (14): GSR EPHX1 FTL GCLM PIR GCLC ABHD4 SRXN1 OSGIN1 ME1 AKR1C3 FTH1 SLC7A11 NQO1

Column: media-3.xlsx-S2_Near_Universal_Nrf2-GENE_ID
Genes (15): PGD MAFG AKR1C1 RIT1 SLC6A6 GLA SLC48A1 SQSTM1 AIFM2 PRDX1 TRIM16 ABCB6 PANX2 NQO2 TXNRD1
